Paper: PMC4053864
Gene lists read by software from the paper's tables and supplementary files (Rummagene). Names were converted to human gene symbols, whatever the organism studied; row order is not kept.

Column: gb-2014-15-2-r24-S2.xlsx-Tabelle3-Unnamed_1
Caption: an age range of 0 to 78 years (Table S1 in Additional file 1) [15,16,**2**]  Additional file 2: Table S2Beta values for 102 AR-GpGs from 575 samples  Click here for file
Genes (95): ZNF471, AGAP1, CD164L2, LLGL2, KCNK12, SLC15A3, SCN7A, SPMIP5, RAB36, ACTN3, CD274, PDE4C, BST2, C3orf18, OR2B6, FAM241B, BTBD2, GCM2, TBX20, DES, KCNG3, GLRA1, TENT5B, MSRB2, GBP1, PARP3, NDUFS5, ACOT11, SCAP, CLCN6, CDK20, BLOC1S2, HTR7, MYL4, ITGA2B, SDS, LPXN, ECEL1, SCGN, IGF2BP1, GIT1, CX3CL1, MAP3K5, PRKG2, NCOR2, CTSZ, COL8A2, CELF6, PSME1, DLX5, ASPA, PTGDS, SNTB1, EPHX3, POU3F1, CHST13, LAD1, MRPL55, FEV, MLLT11, BCO1, PTHLH, CBX7, STMN4, PDCD1LG2, NEFH, GHDC, ZIC1, ESRP2, SLC10A4, MAMDC2, FUT3, GPR25, NPDC1, IFI35, GREM1, POGLUT1, NR2E1, PDZK1IP1, CHRNE, TBATA, ALX4, HSD3B7, CDKN2A, EDARADD, FLT4, LAG3, IPO8, F5, ABHD14A, NHLRC1, SAMD10, POMGNT1, CSNK1D, KCNAB3
